Paper: PMC3139712
Source: Rummagene, which extracts columns of genes from supplementary tables. Genes are given as human symbols even where the study used another organism, and not in the table's order.

Column: v1.xml-Table_2-Gene
Genes (42): ABCB1 ABCC1 ABCC2 ABCC3 ABCC4 ABCG2 ADA ADORA1 ADORA2A ADORA3 AMPD1 ATIC CBS CCND1 DHFR FOLH1 FOLR1 FPGS GART GGH GSTM1 HLA-G HPRT1 IMPDH2 ITPA MTHFD1 MTHFR MTHFS MTR MTRR NOS3 PPAT SHMT1 SLC22A11 SLC22A6 SLC22A8 SLC46A1 SLCO1A2 SLCO1B1 TGFB1 TLR4 TYMS
